Paper: PMC3757083 (part 2 of 2)
Gene lists read by software from the paper's tables and supplementary files (Rummagene). Names were converted to human gene symbols, whatever the organism studied; row order is not kept.

Column: pgen.1003734.s005.xlsx-LOSS_ALL_v_ALL-Unnamed_9
Genes (1398): AASDHPPT ABCA4 ABCC2 ABCD3 ABCG4 ABHD10 ABHD15 ABHD3 ABI1 ABR ABRAXAS2 ABTB1 ACAA2 ACAD11 ACAD8 ACADM ACBD5 ACOT11 ACOT7 ACSL4 ADAM12 ADAM28 ADAMTS15 ADAMTS3 ADAMTS8 ADARB2 ADCYAP1 ADD3 ADGRA2 ADGRL2 ADO ADORA2A ADORA2B ADPRS ADRA1A ADRB1 AFG3L2 AGBL4 AGL AGTR2 AHCYL1 AHNAK AIFM1 AIFM3 AIPL1 AJAP1 AK4 AK5 AKAP10 AKR1A1 ALCAM ALDH3A2 ALDOC ALG14 ALG6 ALOX5 ALX3 AMIGO1 AMOT AMOTL1 AMPD1 AMPD2 AMY2A ANAPC15 ANGPTL7 ANK3 ANKEF1 ANKFY1 ANKK1 ANKRD1 ANKRD11 ANKRD12 ANKRD13B ANKRD49 ANTXR2 ANXA3 AP1AR AP1B1 AP1G1 AP2B1 APBB1IP APCDD1 APLNR APOA4 APOL3 APOOL APRT AQP3 ARAP1 ARCN1 ARFIP2 ARHGAP12 ARHGAP20 ARHGAP21 ARHGAP28 ARHGAP29 ARHGAP31 ARHGAP32 ARHGEF10 ARHGEF12 ARHGEF15 ARHGEF16 ARK2C ARMC3 ARMH1 ARRB1 ARVCF AS3MT ASAP3 ASB13 ASCC2 ASPA ASPHD2 ATAD1 ATG16L2 ATM ATOH1 ATOSB ATP1B2 ATP2A3 ATP5IF1 ATP5MG ATP5PB ATP6V0B ATP6V1A ATP6V1B2 ATXN7L2 B4GALT2 B4GALT4 BACE1 BAG1 BAMBI BCAR3 BCAS2 BCL10 BCL2 BCO2 BCR BEND5 BEST4 BFSP2 BICC1 BIN3 BKGD BLMH BLNK BLTP2 BMI1 BMP1 BMP2K BMP3 BMPR1B BNIP3 BNIP3L BOC BORCS6 BRWD3 BTG4 C10orf67 C11orf65 C1QBP C1QL3 C1QTNF12 C1QTNF5 C1orf174 C22orf39 C2CD2L C2CD3 C8A C8B C8orf74 CABIN1 CABP7 CACHD1 CACNB2 CADM1 CAMK2N1 CAMKK1 CAPN1 CAPZA1 CASR CBL CBLN1 CBLN2 CC2D1B CCBE1 CCDC117 CCDC15 CCDC157 CCDC178 CCDC18 CCDC191 CCDC24 CCDC42 CCDC6 CCL11 CCL19 CCL2 CCL21 CCN1 CCNY CCSER1 CCSER2 CD226 CD53 CD80 CDC14A CDC20 CDC42EP2 CDC45 CDC7 CDCA2 CDCP2 CDH7 CDK1 CDKN2C CDS1 CDV3 CELA2A CELF4 CENATAC CENPV CEP104 CEP164 CEP295 CEP57 CEPT1 CFAP276 CFAP299 CFAP57 CFAP68 CFAP74 CH25H CHEK2 CHMP5 CHMP7 CHORDC1 CHRNA2 CHRNE CHST15 CIDEA CIP2A CLCA2 CLCA4 CLCN6 CLDN19 CLDN22 CLDN5 CLEC10A CLIC4 CLN8 CLPB CLUL1 CMPK1 CNKSR1 CNN3 CNNM2 CNOT6L COG7 COL11A1 COL24A1 COL4A6 COLEC12 COMMD3 COMMD9 COMT COQ2 COX4I1 CPD CPLX4 CPOX CPT1A CPT2 CPTP CREM CRK CRY2 CRYAB CRYBA1 CRYBB1 CRYBB3 CRYZ CSDE1 CSF1 CSGALNACT1 CTBP2 CTDNEP1 CTSB CTSC CTTNBP2NL CUBN CUL2 CUL5 CUZD1 CWC15 CWF19L1 CWF19L2 CXCL10 CXCL11 CXXC1 CYB561A3 CYB5A CYB5D2 CYP26C1 CZIB DAB1 DCC DCHS1 DCLK1 DCLRE1B DDX20 DENND2C DENND2D DEPDC1 DERL2 DERL3 DFFB DGAT2 DGCR6 DGCR8 DHCR7 DHRS12 DHRS13 DHX32 DHX33 DIO1 DIP2C DIPK1A DIPK1C DISP3 DIXDC1 DLG4 DLGAP1 DLGAP2 DMAP1 DMBT1 DMBX1 DMRT1 DMRT2 DMRT3 DMRTA2 DNAAF6 DNAJB4 DNAJB5 DNAJC1 DNAJC13 DNAJC6 DNTTIP2 DOCK5 DOCK8 DOK2 DOK6 DPAGT1 DPF2 DPH1 DPYD DPYSL2 DRAM2 DRD2 DRD3 DSCAML1 DSEL DSG2 DTNA DTX3L DYNC2H1 DYNLT5 E2F2 EBF2 EBF3 EBNA1BP2 ECD EDA EDRF1 EEF1AKMT2 EEIG2 EFCAB7 EFHD2 EGR2 EGR3 EIF2B3 EIF4A1 EIF4E EIF5A ELAC1 ELAPOR1 ELAVL4 ELOVL1 EMC6 EMILIN2 ENDOD1 ENKUR ENO4 ENTPD4 EPB41L3 EPC1 EPG5 EPHB1 EPHX2 EPS15 EPS8L3 ERAL1 ERCC6L ERICH1 ERICH3 ERLIN2 ESAM ESCO1 ESPN EVI5 EWSR1 EXO5 EXTL2 F3 FAF1 FAM107B FAM111A FAM13A FAM149B1 FAM151A FAM162A FAM167A FAM181B FAM219A FAM222B FAM47E FAM76B FANCG FAS FAT3 FBXO15 FBXO3 FDX1 FDXACB1 FEN1 FERMT3 FGF17 FGF5 FGFBP3 FGGY FHAD1 FHDC1 FHIP2B FLOT2 FLRT1 FMR1 FNBP1L FNDC3A FNDC7 FOLR2 FOXD3 FOXD4 FOXN1 FOXO6 FOXR1 FRAS1 FREM2 FRRS1 FTH1 FUBP1 FXYD6 FZD3 FZD4 FZD8 GAB2 GABARAP GABRD GAD2 GADD45A GAL3ST1 GALE GANAB GAS2L1 GAS2L2 GATA2 GBP1 GBP3 GC GCLM GDPD5 GEMIN4 GFI1 GFRA2 GGT1 GGT6 GIT1 GJA9 GJB1 GJB3 GJB4 GJD4 GLDC GLIPR2 GLIS1 GLIS3 GLMN GLOD4 GLRA3 GNAL GNAT2 GNB1 GNB1L GNG12 GNG5 GOSR1 GOT1 GP1BB GPAM GPC5 GPR153 GPR158 GPR26 GPR61 GPR83 GPS2 GPSM2 GPT2 GRAMD1C GREB1L GRHL3 GRIA3 GRIA4 GRID1 GRID2 GRIK4 GRK5 GRM5 GRSF1 GSC2 GSTM3 GSTT1 GTF2B GTPBP4 GUCA1C GUCD1 GUCY1A2 GUCY2F H1-0 HECTD3 HEPACAM HEPHL1 HES2 HES3 HES7 HFM1 HGD HIC1 HINFP HIRA HMBOX1 HMBS HMGB2 HMGCL HMX3 HOATZ HPS4 HS2ST1 HSCB HSD17B12 HSPA12A HSPA4L HSPA8 HSPB2 HTR1D HTR7 HTRA1 ID3 IDI1 IFI44 IFI44L IFIT1 IFIT5 IFITM3 IFT20 IFT25 IFT57 IFT74 IGBP1 IGSF11 IGSF9B IKZF5 IL13RA2 IMPA2 IMPG2 INA INKA2 INPP5A INPP5J INPPL1 INS INSYN2A IPO13 ISM1 ITGAE ITGB1 JADE1 JAK1 JAK2 JAM3 JCAD JMJD1C JUN KANK1 KAT5 KAZALD1 KBTBD11 KBTBD3 KCNAB3 KCNC1 KCNC4 KCND3 KCNJ12 KCNJ5 KCNK18 KCNV2 KCTD9 KDM1A KDM4A KDSR KIAA0753 KIAA1217 KIAA1671 KIAA2013 KIF11 KIF13B KIF20B KIF2C KIF5B KIFC3 KLF6 KLHL13 KLHL14 KLHL22 KLHL27 KMT2A KNCN KPNA1 KREMEN1 KSR1 L3MBTL4 LAMA1 LAMA3 LAMTOR1 LAMTOR5 LARP1B LARP4B LAYN LCK LEPROT LGALS9 LGI3 LHX8 LIG3 LIMK2 LIPG LIPT2 LMO4 LONRF1 LOXHD1 LOXL2 LPAR6 LPIN2 LRCH2 LRIF1 LRP4 LRP8 LRRC30 LRRC42 LRRC47 LRRC75A LRRC75B LRRC8D LRRIQ3 LTBP3 LUZP1 LYRM9 LYZL1 LZTR1 LZTS1 MAB21L1 MAD2L2 MAGI3 MAK16 MALRD1 MALT1 MAML2 MAP6 MAPK1 MAPK4 MAPRE2 MASTL MBD2 MBOAT4 MC4R MCAM MCOLN3 ME2 MED17 MEGF6 MEP1B METTL16 MEX3C MFN2 MFRP MFSD2A MFSD8 MGLL MGMT MIER1 MIGA1 MINK1 MINPP1 MIS12 MIX23 MLLT10 MMP11 MMP13 MMP20 MMP23B MMP28 MN1 MOB1B MOB3B MON1B MOV10 MOV10L1 MPDU1 MPEG1 MPPE1 MPRIP MPZL2 MPZL3 MRC1 MRE11 MRM3 MRPL1 MRPL37 MRPL40 MRPS31 MS4A4A MSANTD4 MSH4 MSL2 MSRA MSRB2 MSS51 MTCL1 MTF2 MTFP1 MTFR1L MTHFD2L MTHFR MTMR2 MTMR3 MTMR9 MTNR1A MTOR MUL1 MUTYH MYBBP1A MYCBP MYH1 MYL12B MYO18A MYO1C MYO3A MYO7A MYOM1 MYORG N4BP2L2 NAA38 NAA50 NAALAD2 NAALADL1 NADK NADSYN1 NALF2 NAPG NARS2 NAT1 NBEA NCAM1 NCOR1 NDC1 NDNF NDUFB4 NDUFC2 NDUFV2 NEBL NECTIN3 NEFM NEK3 NEK8 NETO1 NEURL1 NEXMIF NEXN NF1 NF2 NHERF4 NIPAL3 NIPSNAP1 NKAPD1 NKX2-6 NKX3-1 NLGN3 NLK NLRX1 NODAL NOL4 NOL6 NONO NOS2 NOTCH2 NOX4 NPAT NPC1 NPFFR2 NPHP3 NPHP4 NPM2 NPPA NPR2 NPY1R NRAS NRBF2 NRDC NRIP3 NRP1 NRXN2 NSUN4 NT5C1A NTN1 NTNG1 NUDT18 NUDT8 NUFIP2 NUMA1 NUP88 NXN NXPE3 OAF OLFM3 OLFM4 OMG ONECUT2 OPN4 OR1E1 OR2AT4 OR51E2 OR51I2 OR52E4 OR52K1 OR5K4 OSBP2 OSBPL1A OSBPL9 P2RX1 P2RX5 P2RX6 P4HA1 P4HA3 PABPC4 PACSIN3 PAFAH1B1 PAFAH1B2 PALMD PANK1 PANX1 PAPSS2 PAQR3 PARD3 PCCB PCGF5 PCSK7 PDE4B PDGFD PDLIM2 PDLIM5 PDS5B PDSS1 PDZD8 PEBP4 PES1 PEX10 PEX12 PFKP PGM1 PGM2L1 PGRMC2 PHF12 PHF13 PHLDB1 PHLDB2 PHLPP1 PHOX2A PHYHIPL PI4KA PIAS2 PICALM PIEZO1 PIGK PIGL PIGN PIH1D2 PIK3IP1 PIK3R3 PIM3 PIP4K2A PIPOX PISD PITPNA PITPNM3 PITRM1 PIWIL2 PIWIL3 PKN2 PLA2G3 PLAAT2 PLCH2 PLCXD2 PLD2 PLEKHA1 PLEKHA7 PLIN2 PLK3 PLK4 PLOD1 PLXDC2 PLXND1 PNOC POLA2 POLI POSTN POU2AF2 POU2F3 PPEF2 PPIE PPIF PPIH PPIL2 PPM1F PPP1R3C PPP2R1B PPP2R2A PPP2R3A PPP3CC PPP4R1 PRCP PRDM16 PRDM2 PRDM8 PRDX1 PRF1 PRKACB PRKCZ PRKG1 PRKG2 PRLHR PRMT6 PRODH PROK1 PRPF38B PRPF8 PRPS1 PRTFDC1 PSAP PTAFR PTBP2 PTCH2 PTCHD3 PTEN PTER PTF1A PTK2B PTP4A2 PTPRE PTPRF PTPRM PUS3 PWWP3B QTRT2 RAB12 RAB30 RAB31 RAB34 RAB38 RAB6B RAB7A RABEP1 RABGGTB RAD51D RAD9A RADX RALBP1 RANBP1 RANGRF RAP1GAP2 RASGEF1B RASL10A RASL10B RAVER2 RAX RBBP8 RBM15 RCAN3 RCBTB2 RCHY1 RCL1 RECK REEP3 RELCH RER1 RFFL RFLNB RHBDD3 RHO RHOBTB2 RHOC RHOG RILP RIOK3 RLF RMC1 RNF11 RNF122 RNF128 RNF152 RNF167 RNF169 RNF185 RNF214 RNF215 RNF220 RNF26 RNPC3 ROCK1 ROR1 RP1L1 RPA1 RPAIN RPAP2 RPE65 RPH3AL RPL36A RPL5 RPS6KA1 RPS8 RRP8 RSPH14 RSU1 RTKN2 RTN4R RTN4RL1 RTTN RUFY3 RUSC2 RXFP1 SAMD8 SARM1 SAT2 SCARB2 SCARF1 SCARF2 SCN2B SCN3B SCP2 SDF2L1 SDHD SEC14L2 SEC22A SEC24C SELENOH SELENON SENP3 SEPTIN5 SERBP1 SERPINA7 SERPIND1 SERPINF2 SERPING1 SERPINH1 SESN3 SETBP1 SEZ6 SF3A1 SFRP2 SGIP1 SGMS1 SGSM1 SGSM2 SH2D1A SH3GLB1 SH3PXD2A SHPK SHROOM3 SHTN1 SIDT2 SIK2 SIK3 SKI SKIDA1 SLC13A2 SLC13A5 SLC14A2 SLC16A1 SLC16A13 SLC16A4 SLC16A9 SLC18A1 SLC18A2 SLC1A7 SLC22A15 SLC25A1 SLC25A11 SLC25A15 SLC25A35 SLC25A37 SLC25A5 SLC2A1 SLC2A11 SLC35A3 SLC35D1 SLC35D4 SLC35F2 SLC36A4 SLC37A2 SLC39A14 SLC39A6 SLC3A2 SLC43A2 SLC44A5 SLC46A1 SLC47A1 SLC4A4 SLC5A9 SLC66A1 SLC6A17 SLC6A4 SLC6A9 SLC71A1 SLC7A2 SLC7A4 SLITRK5 SMAD4 SMARCA1 SMARCA2 SMARCAD1 SMARCB1 SMNDC1 SMTN SMTNL2 SNAP25 SNAP29 SNRPD3 SNX19 SNX7 SOCS6 SORBS3 SORCS3 SORL1 SORT1 SOX15 SPA17 SPAG17 SPAG6 SPAG7 SPART SPATA6 SPCS2 SPECC1 SPECC1L SPICE1 SPNS2 SRPRB SRRD SRRM1 SS18 SSBP3 SSH2 SSX2IP ST14 ST3GAL3 ST6GALNAC3 ST6GALNAC5 STAG1 STAG2 STAM STARD10 STARD13 STBD1 STC1 STEEP1 STIM1 STIP1 STMN4 STPG2 SUSD2 SVIL SYPL2 SYTL2 TAF1 TAF10 TAF15 TAFA5 TAGLN TAGLN3 TANGO2 TAOK1 TAS1R1 TASOR2 TBC1D10A TBC1D12 TBC1D8B TBCEL TBX1 TCEANC2 TCN2 TECTA TEK TEKT1 TENM1 TENM4 TESK2 TEX55 TF TGIF1 TH THAP12 THAP6 THOC1 THRSP THYN1 TIMM21 TIMM22 TIMM8B TLCD2 TLCD4 TLCD5 TM7SF2 TMCC1 TMEM108 TMEM125 TMEM132E TMEM200C TMEM236 TMEM25 TMEM26 TMEM51 TMEM53 TMEM54 TMEM59 TMEM8B TMEM97 TMPRSS13 TMPRSS4 TMPRSS5 TMPRSS7 TMX3 TNFAIP1 TNFRSF10A TNFRSF11A TNFRSF14 TNFSF12-TNFSF13 TNKS TNNI3K TOE1 TOP3B TOPBP1 TP53 TP53I13 TP73 TPP1 TPRG1L TRAF4 TRAPPC4 TRARG1 TRDMT1 TRH TRIM3 TRIM33 TRMT2A TRMT9B TRNAU1AP TRPC4 TRPV1 TSKU TSPAN15 TSR1 TTC12 TTC19 TTC39A TTI2 TUBB6 TUT4 TWSG1 TXNDC12 TXNDC17 TXNRD2 TYR TYW3 UBA5 UBAP2 UBASH3B UBE2G1 UBE2L3 UBE4A UBIAD1 UFD1 UGT2A1 UGT2B10 UNC119 UNC13B UNC45B UNC5C UNC5D UPB1 UPK3A UPRT UROD USF3 USP14 USP2 USP33 UTP14C VAPA VAV3 VAX1 VCAM1 VCP VDAC2 VIM VMA12 VPREB1 VPS26B VPS4B VPS53 VSTM5 VTN WAC WAPL WDFY3 WDR37 WDR44 WDR47 WDR81 WLS WNT11 WNT2B WRAP73 WSB1 WSCD1 XAF1 XBP1 XKR6 YBX1 YDJC YES1 YIPF1 YME1L1 YPEL1 YTHDC1 YTHDF2 YWHAE ZBTB14 ZBTB16 ZBTB20 ZBTB44 ZBTB8B ZCCHC2 ZDHHC2 ZDHHC23 ZDHHC8 ZEB1 ZFPL1 ZFYVE9 ZIC2 ZMAT5 ZMPSTE24 ZMYM1 ZMYM4 ZMYND11 ZMYND12 ZNF365 ZNF395 ZNF593 ZNF644 ZNF703 ZNG1A ZNRF1 ZNRF3 ZPLD1 ZRANB1 ZSWIM5 ZSWIM7 ZYG11B ZZEF1 ZZZ3

Column: pgen.1003734.s005.xlsx-LOSS_focal_Dr_v_ALL_Hs-Unnamed_8; pgen.1003734.s005.xlsx-LOSS_focal_Dr_v_ALL_Hs-Unnamed_9
Genes (14): AK4 ALG6 CACHD1 CWF19L1 DNAJC6 EFCAB7 FMR1 FOXD3 JAK1 NRIP3 PGM1 RAVER2 ROR1 TH
